Paper: PMC9055692
Gene lists read by software from the paper's tables and supplementary files (Rummagene). Names were converted to human gene symbols, whatever the organism studied; row order is not kept.

Column: 12920_2022_1250_MOESM1_ESM.docx-0-GENE
Caption: **1**  Additional file 1. The list of primers used for qRT-PCR
Genes (24): ARRB2, CCL18, IL2RG, TGFB3, TGFBR2, CXCR4, TNFSF14, F13A1, SPP1, C1QB, CSF1R, IL13RA1, C1QC, SERPINE1, BMPR2, CFH, GAPDH, CCL19, TNF, CXCL9, IL10RA, CXCL12, IL7R, TNFAIP3

Column: 12920_2022_Article_1250.nxml--Unnamed_0
Caption: altered expression in both the plaques and specifically in ES or AS plaques (Table **2**)  The panel of genes proposed in the study to be used as biomarker for diagnosis of plaque stageChemokine signalling pathway and cytokine-cytokine receptor interactionSPP1CCL18CXCL9CXCL12IL13RA1TNFSF14CXCR4CCL19TNFIL7RIL2RGARRB2IL10RAComplement and coagulation cascadesC1QCC1QBF13A1CFHSERPINE1TGF-beta signaling pathwayBMPR2TGFB3TGFBR2
Genes (21): IL13RA1, C1QC, IL7R, CCL18, SERPINE1, C1QB, CXCL9, CCL19, CXCL12, TGFB3, IL10RA, CFH, BMPR2, IL2RG, ARRB2, TNF, F13A1, TNFSF14, SPP1, CXCR4, TGFBR2

Column: 12920_2022_1250_MOESM2_ESM.xlsx-ES_DOWN-GENE_NAME
Caption: 1338 down-regulated genes as compared to LIMA (Fig. 1a). Interestingly, in both the plaques **2**  Additional file 2. Significantly-enriched inflammation associated KEGG pathways of differentially expressed genes in early stage and advanced stage atherosclerotic plaque
Genes (47): JUN, BTG2, ATF3, GPRC5A, HBA1, EGR1, SFRP2, HBB, SLIT2, SLC2A3, MEDAG, HBA2, MYOC, NR4A2, TES, FOS, APOD, FOSB, CXCL14, ADAMTS1, NR4A1, NFIL3, PTGS2, SFRP4, C3, SEMA3E, TPH1, UAP1, NAMPT, NPY1R, ATP1B3, KLF2, PRG4, ZFP36, CHRDL1, IL6, CRISPLD2, CCNL1, MFAP5, NPR1, EMP1, CCDC80, ALDH1A1, JUNB, SERPINF1, CFD, NR4A3
